Paper: PMC3285757 (part 1 of 3)
Gene lists read by software from the paper's tables and supplementary files (Rummagene). Names were converted to human gene symbols, whatever the organism studied; row order is not kept.

Column: 12015_2011_Article_9301.nxml--Gene_symbol
Caption: comparing the six placenta samples to the ten hESC samples. The placenta signature contained **2**  TFs that are over-expressed in the TE and in placenta samples relative to the hESC samplesGCM1GATA3PPARGTFEBGATA2TP63MSX2CEBPATFAP2CMXD1DLX4PPP1R13LKLF5MAFKELF3PPARD
Genes (16): CEBPA, DLX4, ELF3, GATA2, GATA3, GCM1, KLF5, MAFK, MSX2, MXD1, PPARD, PPARG, PPP1R13L, TFAP2C, TFEB, TP63

Column: 12015_2011_9301_MOESM7_ESM.xls-primers-Gene_direction
Caption: Diagnostics, 0.5 μM forward and reverse primers (primer sequences are listed in supplementary Table S**7**)  Description of the primers used for real-time quantitative PCR (XLS 12 kb)
Genes (10): CCKBR, CDX2, CEBPA, CGA, DNMT3L, GCM1, KRT18, PITX2, TFAP2C, TP63

Column: 12015_2011_9301_MOESM4_ESM.xls-Cell_cycle_signature-Gene_Symbol; 12015_2011_9301_MOESM2_ESM.xls-Cell_cycle_signature-Gene_Symbol
Caption: delineated a ≪TE signature≫ of 975 PS that are over-expressed in TE (Supplementary Table S**4**)  : Gene list 2: signatures. (XLS 2609 kb)
Genes (498): ABCD3, ABHD11, ABRACL, ACP1, ACTR2, ACTR3, ADA, ADAM10, AGPS, AJUBA, ALYREF, AMMECR1, ANP32E, AP1S3, APOBEC3B, AREG, ARHGDIB, ARPC4, ARPC5, ASF1A, ASF1B, ASPM, ATAD2, ATL3, ATP13A3, AUNIP, AURKA, AURKB, BARD1, BCAT1, BID, BIRC5, BORA, BRCA1, BRCA2, BRIP1, BUB1, BUB1B, BUB3, BYSL, C1QBP, C21orf58, C4orf46, CACYBP, CAPG, CAPRIN1, CBX2, CBX3, CBX5, CCDC138, CCNA2, CCNB1, CCNB2, CCNF, CCT2, CCT5, CD109, CD164, CD276, CD58, CDC20, CDC25A, CDC25C, CDC45, CDC50A, CDC5L, CDC6, CDCA2, CDCA3, CDCA5, CDCA7, CDCA8, CDK2, CDK6, CDKN2C, CDKN3, CDT1, CDYL, CENPA, CENPE, CENPF, CENPH, CENPK, CENPM, CENPN, CENPU, CENPW, CEP152, CEP55, CEP76, CERS6, CHAC2, CHAF1B, CHCHD7, CHEK1, CHEK2, CHML, CHST11, CIP2A, CKAP2, CKAP2L, CKLF, CKS1B, CKS2, CLEC2B, CLPB, CNIH4, CNOT1, COPA, CORO1C, CPD, CPSF2, CSE1L, CTDSPL2, CTNNA1, CTSC, DBF4, DCAF13, DCP2, DCPH1, DCUN1D1, DDIAS, DDX21, DDX28, DDX39A, DENR, DEPDC1, DEPDC1B, DESI2, DHFR, DHX9, DIAPH3, DIMT1, DKC1, DLAT, DLGAP5, DLX2, DNAH14, DNAJC9, DOCK2, DONSON, DPH3, DPP3, DTL, DTYMK, E2F7, E2F8, EBP, ECT2, EIF2S2, EIF2S3, EIF5A, ELF4, EMC1, EME1, ENO1, ENSA, ERCC6L, ERCC8, EREG, ERO1A, ESCO2, ESPL1, ESYT2, EXO1, EXOSC2, EXOSC3, EXOSC4, EZH2, FANCA, FANCD2, FANCI, FANCM, FARSA, FASTKD4, FBXO5, FCGR2C, FEN1, FERMT3, FH, FIRRM, FOXM1, G6PD, GABPB1, GAD1, GAL, GALNT2, GART, GFI1, GINS1, GINS2, GINS4, GLRX3, GMFG, GMNN, GMPS, GSPT1, GSTCD, GTF2H2, GTSE1, H2AC11, H2AC17, H2BC12, H2BC12L, H2BC5, H2BC9, H4C11, H4C3, HAUS1, HAUS8, HELLS, HJURP, HMGA1, HMGB2, HMGCR, HMMR, HOXA1, HP1BP3, HSPA4, HSPD1, HYCC1, IFI30, IGF2BP1, IGF2BP3, IL13RA1, ILF2, ISL2, JMJD1C, JPT1, KIF11, KIF14, KIF15, KIF18A, KIF18B, KIF20A, KIF23, KIF2C, KIF4A, KIFC1, KITLG, KLHL7, KNL1, KNTC1, KPNA2, KYNU, LACTB, LAPTM4B, LARP4, LCP1, LGALS8, LIN7C, LMAN1, LMBR1, LMNB1, LTAP1, LYN, MAD2L1, MAPK1, MAPK14, MASTL, MCM10, MCM2, MCM4, MCM5, MCM6, MCM7, MCTS1, MELK, MFAP3, MICB, MIS18A, MKI67, MND1, MOB1A, MRPL35, MRPL42, MRPS12, MSH2, MSH6, MTCH2, MTF2, MTFR2, MTHFD1L, MTHFD2, MYB, MYBL2, NAMPT, NASP, NCAPG, NCAPG2, NCAPH, NCBP1, NDC1, NDC80, NEIL3, NEK2, NFE2, NME1, NMI, NMU, NOC4L, NPM1, NQO1, NRAS, NSD2, NUDT1, NUDT21, NUDT5, NUF2, NUP155, NUP37, NUP50, NUP62CL, NUP93, NUSAP1, NVL, NXF3, NXT2, ODF2, OIP5, ORC1, PAFAH1B3, PAICS, PAPOLA, PARPBP, PBK, PCLAF, PCNA, PDCD2, PFDN4, PGD, PGGT1B, PGK1, PGM2, PHF19, PHLDA2, PICALM, PIERCE1, PIK3CG, PIP5K1A, PKIB, PLAC8, PLAUR, PLEKHF2, PLK1, PLK4, PLP2, PMAIP1, PML, POC1A, POLA2, POLE2, PPIH, PPM1D, PRAME, PRC1, PRIM1, PRMT7, PSMA5, PSMC3, PSMG1, PSPH, PTBP3, PTGER4, PTTG1, RAB27A, RAC2, RACGAP1, RAD18, RAD51, RAD51AP1, RAD54L, RANBP1, RARS1, RBM34, RDM1, RFC2, RFC3, RFC4, RFC5, RFESD, RFWD3, RNASEH2A, RNF6, RPA3, RPAIN, RPAP3, RPL22L1, RPS21, RPS6KB1, RRM1, RRM2, RUVBL1, RUVBL2, SACK1D, SAMSN1, SAR1A, SEH1L, SELENOI, SERBP1, SGO2, SHCBP1, SHMT2, SKA1, SKA2, SKP2, SLC16A3, SLC25A15, SLC25A21, SLC30A1, SLC39A8, SLC43A3, SLC67A2, SLC6A6, SLC7A5, SMC2, SMC4, SNRPA1, SNRPD1, SNX5, SOD2, SOX4, SPAG5, SPC24, SPC25, SPDL1, SQLE, SRD5A1, SSR1, ST8SIA4, STIL, STIP1, SUB1, SUPT16H, SUV39H2, SYNCRIP, SZRD1, TACC3, TAF12, TAF9B, TAL1, TANK, TBC1D31, TCAIM, TEDC2, TFAM, TFDP1, TFDP2, TFPI, TFRC, TGFBR1, TICRR, TIMM17A, TIPIN, TK1, TMEM167A, TMEM97, TMOD3, TMPO, TMX1, TNFAIP8, TNFRSF10B, TNPO1, TONSL, TOP2A, TPX2, TRIB3, TRIM37, TRIP13, TRPM7, TSEN15, TSN, TSR1, TTK, TXNDC9, TYMS, UBE2C, UBE2T, UCHL5, UCK2, UFD1, UHRF1, ULBP2, UTP4, VAV3, VRK1, WDHD1, WDR1, WDR4, WDR59, XPO5, XRCC4, YRDC, ZDHHC12, ZNF367, ZNF557, ZWILCH, ZWINT

Column: 12015_2011_9301_MOESM4_ESM.xls-Cell_cycle_signature-Ensembl; 12015_2011_9301_MOESM2_ESM.xls-Cell_cycle_signature-Ensembl
Caption: delineated a ≪TE signature≫ of 975 PS that are over-expressed in TE (Supplementary Table S**4**)  : Gene list 2: signatures. (XLS 2609 kb)
Genes (458): ABCD3, ABHD11, ABRACL, ACP1, ACTR2, ACTR3, ADA, ADAM10, AGPS, AJUBA, AMMECR1, ANP32E, AP1S3, APOBEC3B, ARHGDIB, ARPC5, ASF1A, ASF1B, ASPM, ATAD2, ATL3, ATP13A3, AUNIP, AURKA, AURKB, BARD1, BCAT1, BID, BIRC5, BORA, BRCA1, BRCA2, BRIP1, BUB1, BUB1B, BUB3, BZW1, C1QBP, C21orf58, C4orf46, CACYBP, CAPG, CAPRIN1, CBX2, CBX3, CBX5, CCDC138, CCNA2, CCNB1, CCNB2, CCNF, CCT2, CCT5, CD109, CD164, CD276, CD58, CDC20, CDC25A, CDC25C, CDC45, CDC50A, CDC5L, CDC6, CDCA2, CDCA3, CDCA5, CDCA7, CDCA8, CDK1, CDK2, CDK6, CDKN2C, CDKN3, CDT1, CDYL, CENPA, CENPE, CENPF, CENPH, CENPK, CENPM, CENPN, CENPU, CENPW, CEP152, CEP55, CEP76, CERS6, CHAC2, CHAF1B, CHEK1, CHEK2, CHML, CHST11, CKAP2, CKAP2L, CKLF, CKS1B, CKS2, CLEC2B, CLPB, CNIH4, COPA, CORO1C, CPD, CPSF2, CSE1L, CTDSPL2, CTNNA1, CTSC, DBF4, DCAF13, DCP2, DCPH1, DCUN1D1, DDIAS, DDX28, DDX39A, DENR, DEPDC1, DEPDC1B, DESI2, DHX9, DIAPH3, DIMT1, DKC1, DLAT, DLGAP5, DLX2, DOCK2, DONSON, DPH3, DTL, E2F7, E2F8, EBP, ECT2, EIF2S2, EIF2S3, EIF5A, ELF4, EMC1, EME1, ENO1, ENSA, ERCC6L, ERCC8, EREG, ERO1A, ESCO2, ESPL1, ESYT2, EXO1, EXOSC2, EXOSC3, EXOSC4, EZH2, FANCA, FANCD2, FANCI, FANCM, FARSA, FASTKD4, FBXO5, FEN1, FERMT3, FH, FIRRM, FOXM1, G6PD, GABPB1, GAD1, GAL, GALNT2, GART, GFI1, GINS1, GINS2, GINS4, GLRX3, GMFG, GMNN, GMPS, GSPT1, GSTCD, GTF2H2, GTSE1, H2AC11, H2BC12, H2BC5, H3C4, H4C3, HAUS1, HAUS8, HELLS, HJURP, HMGB2, HMGCR, HMMR, HOXA1, HP1BP3, HSPA4, HSPD1, HYCC1, IGF2BP1, IGF2BP3, IL13RA1, ILF2, ISL2, JMJD1C, KIF11, KIF14, KIF15, KIF18A, KIF20A, KIF23, KIF2C, KIF4A, KITLG, KLHL7, KNTC1, KYNU, LACTB, LAPTM4B, LARP4, LCP1, LGALS8, LIN7C, LMAN1, LMBR1, LMNB1, LTAP1, MAD2L1, MAPK1, MASTL, MCM10, MCM2, MCM4, MCM5, MCM6, MCM7, MCTS2, MED27, MELK, MFAP3, MIS18A, MKI67, MND1, MOB1A, MRPL35, MRPL42, MRPS12, MSH2, MSH6, MTCH2, MTFR2, MTHFD1L, MTHFD2, MYB, MYBL2, NAMPT, NASP, NCAPG, NCAPG2, NCAPH, NCBP1, NDC1, NDC80, NEIL3, NEK2, NFE2, NME1-NME2, NMI, NMU, NOC4L, NPM1, NQO1, NRAS, NSD2, NUDT1, NUDT21, NUDT5, NUF2, NUP155, NUP37, NUP50, NUP62CL, NUP93, NUSAP1, NVL, NXF3, NXT2, ODF2, OIP5, ORC1, PAFAH1B3, PAICS, PAPOLA, PARPBP, PBK, PCLAF, PCNA, PDCD2, PFDN4, PGD, PGGT1B, PGK1, PGM2, PHF19, PHLDA2, PICALM, PIERCE1, PIK3CG, PIP5K1A, PLAC8, PLAUR, PLEKHF2, PLK1, PLK4, PLP2, PMAIP1, POC1A, POLA2, POLE2, PPIH, PPM1D, PRAME, PRC1, PRMT7, PSMA5, PSMC3, PSMG1, PSPH, PTBP3, PTGER4, PTTG1, RAB27A, RAC2, RACGAP1, RAD18, RAD51, RAD51AP1, RANBP1, RBM34, RCC1, RFC2, RFC3, RFC4, RFC5, RFESD, RFWD3, RNASEH2A, RNF6, RPA3, RPAIN, RPAP3, RPL22L1, RPS21, RRM1, RRM2, RUVBL1, RUVBL2, SACK1D, SAMSN1, SAR1A, SELENOI, SERBP1, SGO2, SHCBP1, SHMT2, SKA1, SKA2, SKP2, SLC16A3, SLC25A15, SLC25A21, SLC30A1, SLC39A8, SLC43A3, SLC67A2, SLC6A6, SLC7A5, SMC2, SMC4, SNRPA1, SNRPD1, SOX4, SPAG5, SPC24, SPC25, SPDL1, SQLE, SRD5A1, SSR1, ST8SIA4, STIL, STIP1, STK26, SUB1, SUPT16H, SUV39H2, SZRD1, TACC3, TAF12, TAL1, TANK, TCAIM, TEDC2, TFAM, TFDP2, TFPI, TFRC, TGFBR1, TICRR, TIMM17A, TIPIN, TK1, TMEM167A, TMEM97, TMPO, TMX1, TNFRSF10B, TNPO1, TONSL, TOP2A, TPX2, TRIB3, TRIM37, TRIP13, TRPM7, TSEN15, TSN, TSR1, TTK, TTLL3, TXNDC9, TYMS, UBE2C, UBE2T, UCHL5, UCK2, UFD1, ULBP2, UTP4, VAV3, VRK1, WDHD1, WDR1, WDR4, WDR59, XPO5, XRCC4, YRDC, ZDHHC12, ZNF557, ZWILCH, ZWINT

Column: 12015_2011_9301_MOESM4_ESM.xls-TE_signature-Gene_Symbol
Caption: delineated a ≪TE signature≫ of 975 PS that are over-expressed in TE (Supplementary Table S**4**)  : Gene list 2: signatures. (XLS 2609 kb)
Genes (692): ABCB6, ABCG2, ABHD12, ABHD5, ABHD6, ACOX1, ACOXL, ACP1, ACSL6, ADA, ADAP2, ADGRG1, ADI1, ADPRS, ADTRP, AFF4, AFTPH, AGAP3, AHNAK, AIMP2, AKT2, ALAD, ALPG, AMPD2, ANKRD6, ANP32B, ANXA2, AOPEP, AP5S1, APOC1, APOOL, AQP3, ARF3, ARHGAP10, ARHGAP23, ARHGAP45, ARHGDIB, ARHGEF7, ARID3A, ARL8B, ASPRV1, ASXL1, ATF5, ATG2A, ATG4B, ATMIN, ATOH8, ATP11B, ATP1B3, ATP2C2, ATP6V0A4, ATP6V0E1, ATP6V1C2, AURKAIP1, B3GNT5, B4GALNT3, BAIAP2, BAIAP2L1, BANP, BASP1, BATF3, BICDL2, BIN2, BOLA1, BRDT, BSPRY, BTG2, C11orf52, C19orf12, C1orf122, C21orf91, C2orf72, C4BPB, CA12, CAB39L, CALML4, CANT1, CARS1, CBL, CCDC125, CCDC17, CCDC86, CCKBR, CCND3, CCNE1, CCR7, CD274, CD53, CD55, CD86, CDC42BPA, CDCA3, CDKN1C, CDV3, CDYL, CEACAM6, CEBPA, CEBPG, CELF6, CERS5, CES2, CFAP410, CGA, CHI3L2, CHMP1B, CIAO1, CIDEC, CLDN4, CLPB, CNNM2, COBL, COBLL1, COMMD3, COX5B, COX7B2, CRB3, CRIP1, CRTC3, CRYBG2, CSKMT, CSNK2A2, CSTA, CTDSPL, CTNS, CTSE, CTSH, CTSL, CTSZ, CXXC1, CYB561A3, CYP11A1, CYP19A1, CYP2E1, CYTH3, DAB2, DCAF4, DCTN5, DEDD2, DEF8, DENND1A, DENND2D, DEPDC5, DFFB, DGKD, DHX37, DIP2A, DIPK1B, DLC1, DLG5, DLX4, DNAJC1, DNAJC15, DNAJC5, DNAJC8, DNASE1L3, DNMT3L, DOCK9, DPF3, DPP9, DPPA3, DRC10, DUSP14, DYNLL2, DYSF, EBNA1BP2, EBP, ECHDC2, ECHS1, EDC4, EEF1D, EFHD2, EFNA1, EGLN3, EHD1, EIF2S1, EIF3K, ELF3, ELF4, ELOVL1, ELOVL5, EMILIN2, EMP2, ENPEP, ENTPD6, EPB41L5, EPHA10, EPOP, EPS8L2, ERP27, ERRFI1, ERVH48-1, ERVW-1, ESS2, ESYT2, EXOSC3, FABP3, FAM110A, FAM110B, FAM120A, FAM219A, FAM89A, FAM89B, FBF1, FBRSL1, FEZ2, FGFR1OP2, FGFR3, FLNB, FLNC, FLVCR2, FMR1NB, FOLR1, FOXO6, FRMD4A, FRMD8, FTL, FUT4, FYB1, FYRD1, GAB2, GADD45G, GAK, GALNS, GALNT10, GALNT6, GARIN5A, GAS2L1, GAS7, GATA2, GATA3, GBA3, GCH1, GCM1, GDF11, GFER, GGA1, GGCX, GID4, GJA5, GLA, GM2A, GMPPB, GNAS, GNB1L, GPR75, GPRC5A, GPX2, GRAMD2A, GRB10, GREM2, GRHL1, GRPEL1, GRWD1, GSK3B, GTPBP10, GTSF1, HAPLN1, HAVCR1, HBE1, HEMK1, HIC2, HMOX1, HOXC13, HPDL, HSD17B1, HSD3B1, HSPBAP1, HTRA2, HUS1, HUWE1, IDE, IGF2BP1, IMPDH1, INF2, IRX4, ITPKC, ITSN1, JMJD6, JMY, JTB, JUP, KALRN, KANK1, KANK4, KCNV2, KCP, KCTD1, KHDC1L, KHDRBS3, KIF13B, KLF5, KLHL42, KLRG2, KMT5A, KNL1, KRT18, KRT19, KSR1, L3HYPDH, LAMA1, LAMA5, LAMB1, LAMC1, LAMP1, LAMP2, LARGE2, LEP, LETM1, LLGL2, LMBR1L, LMNA, LMO4, LRFN1, LRP2, LRPAP1, LRRC56, LRRFIP1, LSM4, LSS, LYN, LYPD3, MAEL, MAFK, MAGEB2, MAGEC1, MAN2B2, MAP4, MAPK8IP3, MARK4, MAST4, MED8, MESD, MGAT4A, MIB2, MICAL2, MICALL1, MICALL2, MIDEAS, MIIP, MITF, MKI67, MKNK1, MOB3B, MORC4, MPZL1, MRGPRX1, MRM3, MROH1, MRPL46, MRPL52, MRPS15, MRPS18A, MRRF, MSX2, MTERF4, MUC15, MXD1, MXRA8, MYO10, MYO5B, MYO7A, MYOF, MYRF, MZF1, N4BP2L2, NAA11, NAA60, NABP1, NATD1, NCOA3, NDFIP1, NDFIP2, NDUFA10, NDUFA11, NDUFA9, NDUFB10, NDUFB2, NDUFB8, NEFH, NENF, NFX1, NIBAN2, NKD2, NLRP2, NLRP7, NMNAT1, NOP14, NOP16, NOP53, NOP56, NPFFR2, NPL, NPM1, NR2F6, NR6A1, NSD3, NSDHL, NUP214, NUP50, ODAM, ODF2, OFD1, OLAH, OLFML1, OR5P2, OSBPL10, OVOL1, P2RY6, PAGE1, PAQR3, PCSK6, PDGFA, PDXK, PFKFB4, PGC, PGCKA1, PGF, PHKA1, PHLDA2, PIDD1, PIGG, PITPNC1, PLAAT2, PLAC8, PLEC, PLEK2, PLEKHA6, PLXNA1, POLR3H, POP7, PPARD, PPARG, PPFIA1, PPFIBP2, PPHLN1, PPP1R13L, PRELID1, PRKD2, PROSER1, PRPF19, PRR5, PRRC2C, PSAP, PSMA5, PSMD14, PTCD1, PTGES, PTN, PTPN21, PTRH2, PTTG1IP, PWWP2B, RAB11A, RAB11FIP4, RAB20, RAB2A, RABIF, RALBP1, RANBP1, RASGRP2, RBM33, RCL1, RDH10, REEP1, RETREG2, RETREG3, RFC3, RFX2, RGCC, RGL2, RGS16, RHEB, RHOG, RHOU, RILPL1, RIN3, RIPK4, RNF207, RNF39, RNF43, RPAIN, RPL14, RPL24, RPL27A, RPL32, RPL37A, RPL38, RPLP0, RPLP2, RPS10, RPS11, RPS12, RPS16, RPS21, RPS28, RRP36, RRP8, RUNX1, S100A10, S100A13, S100A14, S100A16, S100P, SAP30L, SARNP, SCD, SDF2L1, SDR42E1, SEC61B, SELENOK, SEMA4C, SEPSECS, SEZ6L2, SF3A2, SFN, SFT2D2, SFXN4, SGO1, SH2D4A, SH2D5, SHMT1, SIDT2, SIRAL2, SLC12A3, SLC12A9, SLC15A2, SLC16A6, SLC19A3, SLC1A3, SLC23A2, SLC25A19, SLC25A4, SLC2A1, SLC35D1, SLC46A1, SLC4A11, SLC5A6, SLC61A1, SLC6A19, SLC7A2, SLC7A6, SLC7A7, SLC9A1, SMOX, SMPD1, SMPDL3A, SNAPC4, SNX3, SNX5, SNX6, SOX15, SOX4, SP6, SPATA22, SPIRE2, SPMIP9, SPPL2A, SPRING1, SPSB1, SPSB3, SRA1, SRXN1, SSH1, SSH2, SSU72, ST6GALNAC2, ST8SIA4, STAG3, STK10, STK17B, STOML1, STS, SUN3, SYBU, SYCP3, TACC1, TACSTD2, TBC1D1, TBC1D9B, TEAD1, TEPSIN, TET2, TFAP2C, TFCP2L1, TFDP1, TFEB, TFF1, TGFBR3, THAP4, TIAM1, TIMM9, TINCR, TLCD4, TLE3, TLN2, TMC5, TMCO5A, TMCO6, TMED9, TMEFF2, TMEM106C, TMEM154, TMEM45B, TMEM52B, TMEM62, TMEM80, TMPRSS2, TMTC3, TNFAIP3, TNIK, TNIP2, TNS3, TP63, TPD52L1, TPM4, TPT1, TRADD, TRAF4, TREM1, TRERF1, TRIB3, TRIM61, TRIP11, TRNAU1AP, TRPM6, TSEN54, TSLIG2, TTN, TUBB6, TUFT1, TUSC1, TXNL4B, UBALD2, UBAP1, UBAP2, UBASH3B, UBB, UBE2J1, UBR1, UBR2, UBXN10, UPP1, UQCRH, USE1, VCPIP1, VCX2, VGLL1, VPS11, VPS37C, VSIR, VTI1A, WBP1L, WNT11, WNT9A, WRAP73, WWC1, WWP2, XPO4, YAP1, YDJC, YPEL2, ZBED8L, ZBTB40, ZBTB45, ZBTB7C, ZDHHC11, ZDHHC14, ZFHX3, ZFP57, ZNF114, ZNF205, ZNF235, ZNF248, ZNF276, ZNF277, ZNF280A, ZNF37A, ZNF383, ZNF436, ZNF444, ZNF551, ZNF57, ZNF593, ZNF595, ZNF600, ZNF622, ZNF703, ZNF707, ZNF750, ZNF789, ZP4, ZXDC

Column: 12015_2011_9301_MOESM4_ESM.xls-TE_signature-Ensembl
Caption: delineated a ≪TE signature≫ of 975 PS that are over-expressed in TE (Supplementary Table S**4**)  : Gene list 2: signatures. (XLS 2609 kb)
Genes (588): ABCB6, ABCG2, ABHD12, ABHD5, ABHD6, ACOX1, ACP1, ACSL6, ADA, ADAP2, ADGRG1, ADI1, ADPRS, ADTRP, AFF4, AFTPH, AGAP3, AHNAK, AIMP2, AKT2, ALAD, ALPG, AMPD2, ANKRD6, ANP32B, ANXA2, AOPEP, APOOL, AQP3, ARF3, ARHGAP10, ARHGAP45, ARHGDIB, ARHGEF7, ARID3A, ARL8B, ASXL1, ATF5, ATG2A, ATMIN, ATP2C2, ATP6V0A4, ATP6V1C2, B3GNT5, BAIAP2, BAIAP2L1, BANP, BASP1, BATF3, BIN2, BOLA1, BSPRY, BTG2, C11orf52, C19orf12, C1orf122, C21orf91, C4BPB, CA12, CAB39L, CALML4, CANT1, CARS1, CBL, CCDC125, CCDC86, CCKBR, CCND3, CCNE1, CCR7, CD274, CD53, CD55, CD86, CDC42BPA, CDCA3, CDKN1C, CDV3, CDYL, CEACAM6, CEBPG, CELF6, CERS5, CES2, CGA, CHI3L2, CIAO1, CIDEC, CLDN4, CLPB, CLUH, CNNM2, COBL, COBLL1, COMMD3, COX7B2, CRB3, CRTC3, CRYBG2, CSF2RA, CSKMT, CSNK2A2, CSTA, CTDSPL, CTNS, CTSE, CTSH, CTSL, CTSZ, CXXC1, CYB561A3, CYP11A1, CYP19A1, CYP2E1, CYTH3, DAB2, DCAF4, DCTN5, DDIT3, DEDD2, DENND1A, DENND2D, DEPDC5, DFFB, DGKD, DHX37, DIPK1B, DLC1, DLX4, DNAJC1, DNAJC15, DNAJC8, DNASE1L3, DNMT3L, DOCK9, DPP9, DRC10, DVL1, DYSF, EBNA1BP2, EBP, ECHDC2, ECHS1, EDC4, EFHD2, EFNA1, EGLN3, EHD1, EIF2S1, EIF3K, ELF3, ELF4, ELOVL1, EMILIN2, EMP2, ENDOV, ENPEP, EPHA10, EPS8L2, ERP27, ERRFI1, ESS2, ESYT2, FABP3, FAM110A, FAM110B, FAM219A, FAM89A, FAM89B, FEZ2, FGFR1OP2, FGFR3, FLNB, FLNC, FLVCR2, FMR1NB, FOLR1, FOXO6, FRMD4A, FRMD8, FTL, FUT4, FYB1, FYRD1, GAB2, GAK, GALNS, GALNT6, GARIN5A, GAS2L1, GAS7, GATA2, GATA3, GCH1, GCM1, GDF11, GFER, GGA1, GGCX, GID4, GLA, GM2A, GNB1L, GPR75, GPRC5A, GRAMD2A, GRB10, GREM2, GRHL1, GRPEL1, GRWD1, GSK3B, GTPBP10, GTSF1, HBE1, HEMK1, HIC2, HMOX1, HOXC13, HPDL, HSD17B1, HSD3B1, HSPBAP1, HTRA2, HUS1, IDE, IGF2BP1, IMPDH1, INF2, IRX4, ITPKC, ITSN1, JMJD6, JMY, JTB, JUP, KALRN, KANK4, KAT14, KCNV2, KCTD1, KHDC1, KIF13B, KLF5, KLHL42, KMT5A, KNL1, KRT18, KRT19, L3HYPDH, LAMA1, LAMA5, LAMB1, LAMC1, LAMP1, LAMP2, LARGE2, LEP, LETM1, LLGL2, LMBR1L, LMNA, LMO4, LRP2, LRPAP1, LRRC56, LRRFIP1, LSS, LYPD3, MAEL, MAGEB2, MAGEC1, MAN2B2, MAP4, MARK4, MAST4, MED8, MESD, MGAT4A, MICAL2, MICALL1, MIDEAS, MIIP, MITF, MKI67, MKNK1, MOB3B, MORC4, MPZL1, MRGPRX1, MRM3, MRPS15, MRPS18A, MRRF, MSX2, MTERF4, MUC15, MXD1, MXRA8, MYO5B, MYO7A, MYOF, MYRF, MZF1, NAA11, NAA60, NABP1, NCOA3, NDFIP1, NDFIP2, NDUFA10, NDUFA9, NDUFB2, NDUFB8, NEFH, NENF, NFX1, NIBAN2, NIM1K, NKD2, NLRP2, NLRP7, NMNAT1, NOP14, NOP53, NOP56, NPFFR2, NPL, NPM1, NR2F6, NR6A1, NSD3, NSDHL, NUP214, NUP50, ODAM, ODF2, OFD1, OLAH, OLFML1, OR5P2, OSBPL10, OVOL1, P2RY6, PAGE1, PAQR3, PCSK6, PDGFA, PDXK, PFKFB4, PGC, PGCKA1, PGF, PHKA1, PIGG, PITPNC1, PLAC8, PLEC, PLEK2, PLEKHA6, PLXNA1, POLR3H, POP7, POU4F1, PPARD, PPARG, PPFIA1, PPFIBP2, PPHLN1, PPP1R13L, PRELID1, PROSER1, PRPF19, PRR5, PSAP, PSMA5, PSMD14, PTCD1, PTGES, PTN, PTPN21, PTTG1IP, PWWP2B, RAB11A, RAB11FIP4, RAB20, RAB2A, RABIF, RALBP1, RASGRP2, RBM33, RCL1, RDH10, REEP1, RETREG2, RETREG3, RFX2, RGCC, RGS16, RHOG, RHOU, RILPL1, RIN3, RIPK4, RNF207, RNF43, RPAIN, RPL10A, RPL14, RPL24, RPL32, RPL37A, RPLP0, RPS10, RPS12, RPS16, RPS21, RRP36, RRP8, RUNX1, S100A10, S100A13, S100A14, S100A16, S100P, SAP30L, SBDS, SCD, SDF2L1, SDR42E1, SELENOK, SEMA4C, SEPSECS, SF3A2, SFN, SFT2D2, SGO1, SH2D4A, SH2D5, SHMT1, SIDT2, SIK3, SIRAL2, SLC12A9, SLC15A2, SLC16A6, SLC19A3, SLC1A3, SLC23A2, SLC25A19, SLC2A1, SLC35D1, SLC46A1, SLC4A11, SLC5A6, SLC61A1, SLC6A19, SLC7A2, SLC7A6, SLC7A7, SLC9A1, SMOX, SMPD1, SMPDL3A, SNX6, SOX15, SP6, SPATA22, SPIRE2, SPMIP9, SPPL2A, SPRING1, SPSB1, SPSB3, SRA1, SSH1, SSH2, SSU72, ST6GALNAC2, ST8SIA4, STAG3, STK10, STK17B, STOML1, STS, STYXL2, SUN3, SYBU, SYCP3, TACC1, TACSTD2, TBC1D1, TBC1D9B, TEAD1, TEPSIN, TFAP2C, TFCP2L1, TFEB, TFF1, TGFBR3, TIAM1, TIMM9, TLE3, TLN2, TMC5, TMCO5A, TMCO6, TMED9, TMEM106C, TMEM154, TMEM45B, TMEM52B, TMEM62, TMPRSS2, TNFAIP3, TNIP2, TNS3, TP63, TPD52L1, TPM4, TPT1, TRADD, TRAF4, TREM1, TRERF1, TRIB3, TRIM61, TRIP11, TRNAU1AP, TRPM6, TSEN54, TSLIG2, TTN, TUBB4A, TUBB6, TUFT1, TXNL4B, UBALD2, UBAP1, UBAP2, UBASH3B, UBB, UBE2J1, UBR1, UBR2, UBXN10, UPP1, UQCRH, VCPIP1, VGLL1, VPS11, VPS16, VPS37C, VSIR, VTI1A, WBP1L, WNT11, WWC1, WWP2, XPO4, YAP1, YDJC, YPEL2, ZBTB40, ZBTB45, ZBTB7C, ZDHHC11, ZDHHC14, ZFHX3, ZNF114, ZNF205, ZNF248, ZNF276, ZNF280A, ZNF37A, ZNF383, ZNF436, ZNF444, ZNF551, ZNF57, ZNF593, ZNF600, ZNF622, ZNF707, ZNF750, ZNF789, ZP4, ZXDC

Column: 12015_2011_9301_MOESM4_ESM.xls-hESC_signatue-Gene_Symbol
Caption: delineated a ≪TE signature≫ of 975 PS that are over-expressed in TE (Supplementary Table S**4**)  : Gene list 2: signatures. (XLS 2609 kb)
Genes (777): AASS, ABAT, ABHD17B, ABLIM1, ACSL4, ACTA1, ACTA2, ACTC1, ACTN1, ACTN3, ADA2, ADAM23, ADAMTS12, ADCY1, ADD2, ADD3, ADRA2A, AGFG1, AIDA, ALCAM, ALDH1A3, ALDOC, ALKBH7, ALS2, ALYREF, AMIGO2, ANGPTL2, ANKRD10, ANOS1, ANTXR1, ANXA4, AP1S2, APCDD1, APOBEC3B, APOE, APPL2, ARFGEF3, ARGLU1, ARHGAP6, ARID1A, ARL6IP5, ARMCX1, ARMCX3, ARPP19, ARSB, ARSL, ASMTL, ASPH, ASTN2, ATCAY, ATP1A2, ATP5PD, ATPAF1, AXL, AZI2, B2M, B3GALNT1, B3GNT2, B4GALT6, BACE2, BANF1, BBIP1, BCL11B, BCOR, BEND4, BICD1, BKGD, BLOC1S6, BLZF1, BMP2, BMP2K, BNC2, BNIP3L, BST2, C14orf132, C1orf54, C3orf38, C5orf24, CA4, CALD1, CAP2, CAV1, CAV2, CAVIN1, CBX5, CCAR1, CCDC169, CCDC88A, CCL2, CCN1, CCN2, CCND1, CD109, CD200, CD44, CD59, CD99, CDC14A, CDH11, CDH2, CDIP1, CDK10, CELF2, CENPH, CENPK, CEP170, CFAP95, CFL1, CGNL1, CHAC2, CHD9, CHIC1, CHRDL1, CHRM3, CHST3, CIBAR1, CIRBP, CKAP4, CLCN4, CLDN11, CLDN6, CLGN, CLU, CMTR2, CNN1, CNPY3, CNTLN, CNTN1, CNTNAP2, COIL, COL11A1, COL18A1, COL1A1, COL1A2, COL2A1, COL3A1, COL4A1, COL4A2, COL4A5, COL4A6, COL5A1, COL5A2, COL6A1, COL6A2, COL6A3, COPE, CPE, CPNE3, CRABP1, CRABP2, CRISPLD1, CRTAP, CST3, CTNNA2, CTNND2, CTPS2, CTSB, CTSC, CXCL6, CXCR4, CYP1B1, CYP26A1, CYYR1, DCAF12L1, DCBLD2, DCLK1, DDX17, DEPDC1B, DHFR, DICER1, DKK3, DLK1, DMKN, DNAAF2, DNAJC12, DNAJC3, DNASE2, DOCK11, DPP10, DPP6, DPPA4, DPY19L4, DPYSL3, DSEL, DTNA, DUSP10, DYNC1H1, DYNLT3, DZIP1, EDEM3, EDIL3, EDNRA, EDNRB, EEIG2, EFEMP2, EFNA5, EGR1, EID1, EIF5A, ELK3, ELOVL7, EML1, ENC1, ENO2, ENPP4, EPHA4, ESCO2, ETNK1, ETS1, ETV5, EXOC5, F2R, FAAH2, FAM114A1, FAM120A, FAM124A, FAM174B, FAM20C, FAM221A, FAM43A, FAR1, FAT3, FBLN1, FBN1, FBN2, FBXO11, FBXO3, FCF1, FGD4, FGF13, FGF2, FGFBP3, FHL1, FLRT2, FN1, FOXA3, FOXD3, FOXH1, FOXN3, FOXP1, FREM2, FRZB, FST, FUBP1, FXR1, FXYD6, FZD2, FZD7, G3BP1, GAD1, GAL, GALNT12, GALNT16, GALNT17, GALNT3, GAS1, GATM, GDF3, GLCCI1, GLMN, GLS, GLT8D2, GNAI1, GNAL, GNG2, GOLGA8B, GPC3, GPC4, GPC6, GPM6A, GPM6B, GPR143, GPR176, GPRASP1, GPRASP2, GPRC5B, GPX8, GREB1, GREM1, GRPEL2, GSN, GYG2, HACD1, HAS2, HAUS6, HCCS, HDGFL3, HECTD2, HERPUD2, HEY1, HEY2, HILPDA, HIPK2, HLA-B, HLA-G, HMG20B, HMGB1, HMGB3, HMGN5, HNMT, HNRNPA3, HNRNPC, HNRNPLL, HNRNPUL1, HSP90AB1, HSPB1, HSPD1, HTRA1, HYCC1, ID1, ID4, IDO1, IFIT1, IFIT5, IFT81, IGDCC4, IGF1R, IGFBP2, IGFBP4, IGFBP5, IGFBP6, IGFBP7, IKZF2, IL17RD, IMPACT, INHBE, IRF2BP2, IRX1, IRX3, ISOC2, ITGA2, ITGB1, ITGB8, ITM2A, JAKMIP2, JAM3, JAZF1, JMJD1C, JPH3, JUN, KBTBD2, KBTBD4, KCNT2, KCTD3, KDELR1, KDELR3, KDR, KIAA1586, KIF1A, KLHL14, KLHL20, KLHL23, KMT2A, KPNA4, KRCC1, KRIT1, KRR1, KYAT3, L2HGDH, LAPTM4B, LARP1, LBH, LDB2, LEFTY1, LEFTY2, LIFR, LITAF, LMBR1, LOXL1, LRCH2, LRIG1, LRP11, LRRC2, LRRC40, LRSAM1, LSM5, LUM, LZTFL1, MACIR, MACO1, MACROH2A2, MAD2L1, MAF, MAFB, MAGEE1, MAGEH1, MAGEL2, MAL2, MAMDC2, MAP1B, MAP3K20, MAP4K4, MAPRE2, MARCKS, MATR3, MBTD1, MCC, MDFIC, MDK, MED6, MEGF10, MFAP2, MFGE8, MGST1, MINDY3, MMP2, MOXD1, MPDU1, MRC2, MRGPRF, MSH6, MSI2, MSN, MSRB3, MT1E, MT1F, MT1G, MT1H, MT1HL1, MT1X, MTARC1, MTM1, MTMR1, MTRF1, MYEF2, MYL9, MYLK, MYOZ3, NAA16, NAP1L2, NDRG3, NDUFAF7, NECTIN3, NEDD9, NEFL, NEFM, NEK1, NEXN, NFE2L2, NFIA, NFIB, NHLRC2, NIPSNAP1, NIPSNAP3A, NMU, NOVA1, NPTX2, NR1D2, NR3C1, NREP, NRG1, NRIP1, NT5DC2, NTM, NTN4, NTS, NUCKS1, NUDT12, NUDT21, NUP210, NUP58, NUSAP1, OBSL1, OCIAD2, OGDHL, OGT, OLFM1, OLFML3, OTUD6B, OTX2, P4HA1, PA2G4, PABIR2, PAIP2B, PAK1, PALD1, PAM, PAMR1, PAPPA, PARD6B, PAWR, PBX1, PCDH7, PCDH8, PCDHB3, PCNX2, PDE9A, PDGFC, PDIK1L, PDK1, PDLIM3, PDLIM5, PDP1, PDPN, PEX13, PFN1, PGAP1, PGK1, PGM2L1, PHACTR2, PHF20, PHLDA1, PHLDB2, PIM2, PJA2, PKDCC, PKM, PKP4, PLAGL1, PLAT, PLAUR, PLCB1, PLCXD2, PLOD2, PLP1, PLP2, PLPP3, PM20D2, PMAIP1, PMEPA1, PNRC1, POU5F1B, PPM1K, PPP2R1B, PPP2R2B, PPP3CA, PRDM1, PRDM14, PRICKLE1, PRKAR1A, PRKDC, PRMT1, PRMT6, PRP4K, PRPF31, PRPF40A, PSAT1, PSMD10, PSPH, PTBP2, PTGER4, PTGFRN, PTGR1, PTK2, PTPN13, PTPRD, PXDN, PYCR2, QKI, RAB23, RAB28, RAB39B, RAB3GAP1, RAP2C, RARB, RARRES2, RB1, RBBP4, RBM24, RBMS3, RCBTB2, RCHY1, REEP3, RFTN1, RGS20, RGS5, RHNO1, RHOBTB3, RIOK2, RIT1, RND3, RNF126, RNF138, RNF141, RNF144A, ROR1, RPS2, RPS6KA2, RRAGD, RRAS, RRP15, RTN1, RUFY3, S100A4, SAE1, SALL3, SAMD4A, SAR1B, SAT1, SBK1, SCAF4, SCAMP1, SCG3, SCRN1, SDAD1, SDC2, SEC23A, SEMA6A, SERPINH1, SFRP1, SGMS2, SH3BGRL, SH3BGRL3, SH3PXD2B, SHISA2, SHISA3, SINHCAF, SKIL, SLAIN1, SLC12A2, SLC16A9, SLC1A6, SLC25A37, SLC2A10, SLC39A6, SLC39A8, SLC7A1, SLC7A3, SLITRK5, SMARCA1, SNRPN, SNTB1, SNX4, SOCS2, SORD, SORL1, SOX11, SOX3, SPARC, SPART, SPATA20, SPIN3, SPOCK1, SPP1, SPRED1, SRPX, SRSF7, SSPN, ST6GAL2, STAG2, STAM2, STBD1, STC1, STK38, STMN3, STOX2, STRN3, STX17, SUCLG2, SUDS3, SUMO1, SV2A, SVIL, SYT1, SYT17, SYT4, TAF9B, TAGLN, TAP2, TBC1D16, TBL1XR1, TCAF1, TCEAL3, TCEAL7, TCF4, TCF7L2, TFPI, TFPI2, TGFBR1, THBS1, THBS2, THY1, TIMP1, TIMP2, TLE4, TMA16, TMEFF1, TMEM108, TMEM132B, TMEM132D, TMEM158, TMEM178A, TMEM200A, TMEM230, TMEM263, TMEM47, TMEM74, TMSB15A, TMT1A, TNC, TNFSF4, TNKS2, TNNI3, TNNT1, TNRC6B, TOB1, TOX, TOX2, TOX3, TPM2, TRA2A, TRA2B, TRIB2, TRIM13, TRIM2, TRIM22, TRIM25, TRIM59, TRIQK, TRPC1, TSPAN12, TSPAN7, TTC3, TTC33, TUG1, TXNDC16, UBA1, UBA6, UBE2M, UBLCP1, UFM1, USP12, USP34, USP44, VASH2, VAT1L, VCAN, VGLL3, VIM, VSNL1, VWDE, WASF3, WASHC4, WDFY1, WDR35, WNK3, WNT5A, WSB1, WSCD1, XIAP, XKR4, XRN1, YPEL1, ZBTB20, ZC2HC1A, ZC3H12C, ZC3HAV1L, ZDBF2, ZDHHC15, ZDHHC2, ZFX, ZIC3, ZKSCAN7, ZMYM2, ZNF12, ZNF207, ZNF22, ZNF277, ZNF280C, ZNF354A, ZNF423, ZNF426, ZNF451, ZNF512B, ZNF521, ZNF567, ZNF589, ZNF616, ZNF638, ZNF644, ZNF649, ZNF678, ZNF680, ZNF711, ZNF827, ZNF93, ZSCAN10

Column: 12015_2011_9301_MOESM4_ESM.xls-hESC_signatue-Ensembl
Caption: delineated a ≪TE signature≫ of 975 PS that are over-expressed in TE (Supplementary Table S**4**)  : Gene list 2: signatures. (XLS 2609 kb)
Genes (669): AASS, ABAT, ABHD17B, ABLIM1, ACSL4, ACTA1, ACTA2, ACTC1, ADA2, ADAM23, ADCY1, ADD2, ADD3, ADRA2A, AIDA, ALCAM, ALDH1A3, ALDOC, ALKBH7, AMIGO2, ANGPTL2, ANOS1, ANTXR1, ANXA4, AP1S2, APCDD1, APOBEC3B, APOE, APPL2, ARFGEF3, ARGLU1, ARHGAP6, ARHGEF40, ARID1A, ARL6IP5, ARMCX1, ARMCX3, ARPP19, ARSB, ARSL, ASMTL, ASPH, ASTN2, ATP1A2, ATP5PD, ATPAF1, AXL, AZI2, B2M, B3GALNT1, B3GNT2, B4GALT6, BACE2, BANF1, BCL11B, BCOR, BEND4, BKGD, BLOC1S6, BMP2, BMP2K, BNC2, BNIP3L, BST2, C1orf54, C3orf38, C5orf24, CA4, CALD1, CAP2, CAV1, CAV2, CAVIN1, CCL2, CCN1, CCN2, CCND1, CD109, CD200, CD44, CD59, CD99, CDC14A, CDH11, CDH2, CDIP1, CDK10, CELF2, CENPH, CENPK, CEP170, CFAP95, CFL1, CGNL1, CHAC2, CHD9, CHRDL1, CHST3, CIBAR1, CIRBP, CKAP4, CLCN4, CLDN11, CLDN6, CLGN, CLU, CMTR2, CNN1, CNPY3, CNTNAP2, COIL, COL11A1, COL18A1, COL1A1, COL1A2, COL2A1, COL3A1, COL4A1, COL4A2, COL4A5, COL4A6, COL5A1, COL5A2, COL6A1, COL6A2, COL6A3, COPE, CPE, CPNE3, CRABP2, CRISPLD1, CRTAP, CST3, CTNNA2, CTNND2, CTPS2, CTSB, CTSC, CXCR4, CYP1B1, CYP26A1, CYYR1, DCAF12L1, DCBLD2, DCLK1, DDX17, DEPDC1B, DICER1, DKK3, DLGAP1, DLK1, DMKN, DNAAF2, DNAJB6, DNAJC12, DNASE2, DOCK11, DPP10, DPP6, DPPA4, DPYSL3, DSEL, DTNA, DUSP10, DYNC1H1, DYNLT3, DZIP1, EDEM3, EDNRA, EDNRB, EEIG2, EFEMP2, EGR1, EIF5A, ELOVL7, EML1, ENC1, ENO2, ENPP4, EPHA4, ESCO2, ETNK1, ETS1, EXOC5, F2R, FAAH2, FAM120A, FAM174B, FAM221A, FAM43A, FAR1, FAT3, FBLN1, FBN1, FBN2, FBXO3, FGF13, FGF2, FGFBP3, FHL1, FLRT2, FN1, FOXA3, FOXD3, FOXH1, FOXN3, FOXP1, FREM2, FRZB, FST, FXR1, FXYD6, FZD2, FZD7, G3BP1, GAD1, GAL, GALNT12, GALNT16, GALNT17, GALNT3, GAS1, GATM, GDF3, GLCCI1, GLT8D2, GNAI1, GNAL, GNG2, GOLGA8B, GPC3, GPC4, GPM6A, GPM6B, GPR143, GPRASP1, GPRASP2, GPRC5B, GPX8, GREB1, GREM1, GRPEL2, GSN, GYG2, HACD1, HAUS6, HCCS, HDGFL3, HECTD2, HERPUD2, HEY1, HEY2, HILPDA, HLA-C, HLA-G, HMG20B, HMGB3, HMGN5, HNMT, HNRNPA3, HNRNPC, HNRNPLL, HNRNPUL1, HSP90AB1, HSPB1, HSPD1, HTRA1, HYCC1, ID1, ID4, IDO1, IFIT1, IFIT5, IFT81, IGDCC4, IGF1R, IGFBP2, IGFBP4, IGFBP5, IGFBP6, IGFBP7, IKZF2, IL17RD, IMPACT, INHBE, IRF2BP2, IRX1, IRX3, ISOC2, ITGA2, ITGB1, ITGB8, ITM2A, JAKMIP2, JAM3, JAZF1, JMJD1C, JPH3, JUN, KBTBD2, KBTBD4, KCNT2, KCTD3, KDELR1, KDELR3, KDR, KIAA1586, KIF1A, KLHL14, KLHL20, KMT2A, KPNA4, KRCC1, KRIT1, KRR1, L2HGDH, LAPTM4B, LARP1, LDB2, LEFTY2, LIFR, LITAF, LMBR1, LOXL1, LRCH2, LRIG1, LRP11, LRRC2, LRRC40, LRSAM1, LUM, LZTFL1, MACIR, MACROH2A2, MAD2L1, MAF, MAFB, MAGEE1, MAGEH1, MAL2, MAMDC2, MAP3K20, MAP4K4, MBTD1, MCC, MDFIC, MDK, MED6, MEGF10, MFAP2, MFGE8, MGST1, MINDY3, MMP2, MOXD1, MPDU1, MRC2, MRGPRF, MSANTD3, MSH6, MSI2, MSN, MSRB3, MT1E, MT1F, MT1G, MT1H, MT1X, MTARC1, MTM1, MTMR1, MYEF2, MYL9, MYLK, MYOZ3, NAA16, NAP1L2, NDRG3, NDUFAF7, NEDD9, NEFM, NEXN, NFIB, NIPSNAP1, NIPSNAP3A, NMU, NOVA1, NPTX2, NR1D2, NR3C1, NREP, NRG1, NRIP1, NT5DC2, NTM, NTN4, NTS, NUDT12, NUDT21, NUP210, NUP58, NUSAP1, OBSL1, OCIAD2, OGDHL, OGT, OLFM1, OLFML3, OTUD6B, OTX2, P4HA1, PABIR2, PAIP2B, PAK1, PALD1, PAM, PAMR1, PARD6B, PAWR, PCDH8, PCDHB3, PCNX2, PDE9A, PDGFC, PDIK1L, PDK1, PDLIM3, PDLIM5, PDP1, PFN1, PGAP1, PGK1, PGM2L1, PHACTR2, PHF20, PHLDA1, PHLDB2, PJA2, PKDCC, PKM, PKP4, PLAGL1, PLAT, PLAUR, PLCB1, PLOD2, PLP1, PLP2, PLPP3, PM20D2, PMAIP1, PMEPA1, POU5F1B, PPM1K, PPP2R1B, PPP2R2B, PPP3CA, PRDM1, PRICKLE1, PRKAR1A, PRMT1, PRMT6, PRP4K, PRPF31, PRPF40A, PRR5L, PSAT1, PSMD10, PSPH, PTBP2, PTGER4, PTGFRN, PTGR1, PTPN13, PTPRD, PXDN, PYCR2, QKI, RAB23, RAB28, RAB39B, RAB3GAP1, RAP2C, RARRES2, RB1, RBM24, RBMS3, RBMXL1, RCBTB2, RCHY1, RFTN1, RGS20, RGS5, RHNO1, RHOBTB3, RND3, RNF126, RNF138, RNF141, RNF144A, ROR1, RPS6KA2, RRAGD, RRAS, RRP15, RTN1, S100A4, SAE1, SAR1B, SAT1, SBK1, SCAMP1, SCG3, SCRN1, SDAD1, SDC2, SDHC, SEC23A, SEL1L3, SEPTIN10, SEPTIN6, SERPINH1, SFRP1, SH3BGRL, SH3BGRL3, SH3PXD2B, SHISA2, SHISA3, SIKE1, SLAIN1, SLC12A2, SLC16A9, SLC2A10, SLC39A6, SLC39A8, SLC7A1, SLC7A3, SLITRK5, SMARCA1, SNX4, SOCS2, SOHLH2, SORL1, SOX11, SOX3, SPARC, SPART, SPATA20, SPIN3, SPOCK1, SPP1, SPRED1, SRPX, SSPN, ST6GAL2, STAG2, STAM2, STBD1, STC1, STK38, STOX2, STRN3, SUCLG2, SUDS3, SV2A, SVIL, SYT1, SYT4, TAGLN, TCEAL3, TCEAL7, TCF4, TCF7L2, TFPI, TFPI2, TGFBR1, THBS1, THBS2, THY1, TIMP1, TIMP2, TLE4, TMA16, TMEM108, TMEM132B, TMEM132D, TMEM178A, TMEM230, TMEM263, TMEM47, TMEM74, TMSB15A, TMT1A, TNC, TNFSF4, TNKS2, TNNI3, TNNT1, TNRC6B, TOX, TOX2, TOX3, TOX4, TPM2, TRA2B, TRIB2, TRIM13, TRIM2, TRIM22, TRIM25, TRIM59, TRPC1, TSPAN12, TSPAN7, TTC3, TTC33, TXNDC16, UBA1, UBA6, UBE2M, UBLCP1, UFM1, USP12, USP34, USP44, VASH2, VAT1L, VCAN, VGLL3, VIM, VSNL1, VWDE, WASF3, WASHC4, WDFY1, WDR35, WNK3, WNT5A, WSCD1, XIAP, XKR4, XRN1, YPEL1, ZC3H12C, ZDBF2, ZDHHC15, ZDHHC2, ZFX, ZIC3, ZKSCAN7, ZMYM2, ZNF12, ZNF207, ZNF22, ZNF277, ZNF280C, ZNF354A, ZNF423, ZNF426, ZNF512B, ZNF521, ZNF567, ZNF589, ZNF638, ZNF644, ZNF649, ZNF680, ZNF711, ZSCAN10
